Source: Rummagene, which extracts columns of genes from supplementary tables. Genes are given as human symbols even where the study used another organism, and not in the table's order.

Genes (149): ALDH5A1 ANGPTL6 ANKRD37 APLP2 APOBEC3C ATP5ME ATR C6orf47 CAPNS1 CCDC32 CCT8 CDCA7 CKAP5 CMTR1 CPSF1 CREG1 CUL3 CYRIB DESI2 DMWD DTX1 E2F2 EHD4 EIF3C EIF5AL1 ELP1 F11R FBXW7 FDXR FEZ2 GADD45B GALNT10 GFM2 GTF2A2 H2AZ1 HDGF HECA HEXIM1 HIRA HLA-A HLA-B HLA-C HMGB1 HMGN1 HMGN2 HNRNPA3 HNRNPC HNRNPK HSDL1 INTS10 IPO7 IRF7 JUNB KANSL2 KIF1C LBR MAFG MCM7 MGRN1 MKNK2 MR1 MRPL20 MSTO1 MYO1C NACA2 NDC1 NFKBIA NFKBIE NUCLEOLIN PCGF2 PDCD10 PEX14 PEX26 PGPEP1 PI4KA PISD PML PNKP PPP1R15A PPP2R5C PSME1 PSME2 PURA RAB9A RBBP4 RBBP7 RBL1 RFC1 RFFL RGS14 RHOG RILPL2 RINL RNF121 RPL3 RPL30 RPL37 RPS10 RPS20 RUNDC1 RUNX3 SEPHS1 SH3GL1 SHFL SIPA1L1 SLC35B2 SNRNP40 SNRPB SNX11 SSH1 SSRP1 ST7 STAT3 STK10 SYNC TACC1 TCF3 TCP1 THAP12 THOC3 TMEM120B TMEM208 TMOD1 TNFSF9 TNIP1 TNRC6B TOP2A TRADD TREX1 TRIM21 TRIM22 TRIM56 TSPAN33 UBE2M UBL5 VPS33B WDR91 WIPF2 ZBTB4 ZBTB43 ZBTB7A ZDHHC12 ZDHHC18 ZFAND3 ZFAT ZMAT3 ZNF526 ZNF534 ZNF827
Column: pone.0089445.s005.xls-top250clust1-Unnamed_0
Caption: and 23 BL samples was subjected to hierarchical clustering and differential gene expression analysis (**Table S2**)  Top 250 differentially expressed genes between lymphoblastoid cell line and Burkitt's lymphoma samples. (XLS)  Click here for additional data file

Paper: PMC3934900
